Gene lists read by software from the paper's tables and supplementary files (Rummagene). Names were converted to human gene symbols, whatever the organism studied; row order is not kept.

Genes (259): KCNQ1 PRKDC SSTR5 ESR1 ADRA2A PDGFRB TEK NCOA2 JAK3 KIT TYK2 FRK OXTR CDK4 HDAC4 HSP90AA1 MAPK1 LYN PARP1 IKBKB IGF1R ROCK2 FGFR3 PLCG1 PRKCG PTGFR PLCB2 HCRTR1 CHEK1 OPRM1 AGTR1 SGK1 JUN CHRM2 MAP2K5 FGF1 HTR1A JDP2 TP53 ATF6 PIK3CA RPS6KB1 PSEN1 NFATC1 PLCG2 CDK7 FOS BCR HRH2 SPHK1 HDAC2 MMP2 ERBB4 MAPK12 MAPK14 SH2B3 CAMK2A HTR1E FGFR2 KDR CDK2 HCRTR2 YES1 CHRM1 CNR1 PDGFD CCKBR SSTR2 CDK8 OPRK1 CSF1R SSTR4 TGFBR1 RXRB RARB PPARD ABL1 ADORA1 SSTR3 PLK1 HRH3 MAP3K2 SMO RET ADORA3 ATF4 STK10 ATF2 EGFR CNR2 CHUK IL5RA LRRK2 ATM PRKCB ADRA2C TACR3 GLI2 MTOR DRD3 TACR1 PTGS2 DRD1 BRD4 NGFR MAP2K2 DRD4 HTR2A ADRA2B NTRK1 GSK3B HTR1B PGR SLC7A11 HTR4 MAP4K5 FLT1 MTNR1B PTGER4 P2RY10 STK24 COX5B HDAC3 ACVR1C GPR119 S1PR2 CAMK2G CHRM3 ADRA1A ELANE FPR1 HDAC1 PKIA NR1H3 RARG SRC ADORA2A EDNRB AVPR1A MAPK8 CDK9 ATF1 XIAP PDGFRA SCN4A GSK3A FYN HTR6 CHRM5 MAP2K1 PTK2B ATF3 TBXA2R AR CDK5 HRH1 BIRC5 OPRD1 CSNK1G2 ERBB2 EDNRA CDK6 PIK3CG CFTR PPARA HRH4 PTGIR PRKACA ITK CSNK1D AURKA CSNK1E ROCK1 PTGER3 ADRA1B NR1I2 TNF NR3C1 HTR1F HTR2C SELP HDAC5 ADRB2 TNK2 CHRM4 STK4 PIK3CD HDAC7 RELA SSTR1 NR1H4 HTR1D ADRA1D PTAFR PTGER2 NR1H2 ITGB3 HIF1A CCR2 GPR55 SHH JAK2 CACNA1A GRIA2 HTR7 DRD5 RAF1 BCL2 BRAF ADRB1 MAPK7 CCNB1 HCK JAK1 MMP3 CDK1 AHR PLA2G4A MYC WEE1 AURKB TXK TOP2A FGFR1 GRM1 INCENP MAPK11 NGF FGFR4 FLT4 ITGA2B SIRT1 LTF NCOA1 ESR2 NR3C2 CSF1 AKT1 ALK PRKCD MET FLT3 INSR DRD2 CCL2 MLNR PRKCA HTR2B RARA AVPR1B HDAC6 PLK4 FURIN PPARG CSNK1A1 MTNR1A PTGER1 ADORA2B LCK
Column: mmc2.xlsx-A375-target; mmc2.xlsx-A549-target; mmc2.xlsx-VCAP-target; mmc2.xlsx-consensus-target

Genes (101): CEBPD PPARA JUN TWIST1 FOXO4 FOXA1 SPI1 EGR1 ATF4 STAT5A RELA TFDP1 NFKB1 IRF9 TCF3 RFXANK NFKB2 PAX8 IRF1 WT1 E2F2 TP63 MYC GATA1 STAT6 SMAD4 FOSL1 STAT1 NFIC JUND SOX9 NR3C1 TP53 CEBPB ATF6 POU2F1 FOXO1 REST NFATC2 RFX5 ESR2 STAT5B USF1 HIF1A GATA2 MITF RUNX1 CREB1 ESR1 RXRA CDX2 ZEB1 LEF1 SP1 FOXO3 E2F1 EPAS1 ATF2 RUNX3 FOS CEBPA GATA3 BMAL1 RELB FOXM1 ELK1 HSF1 PGR SMAD3 ATF1 PPARG FLI1 TCF7L2 YY1 FOXA2 STAT3 GLI2 NFYA ERG FOXL2 TAL1 ETS2 SREBF1 STAT4 SOX10 SP3 AR SOX2 SREBF2 ETS1 PAX6 VDR STAT2 SRF TFAP2A HNF4A MYB RARA E2F3 REL NFE2L2
Column: mmc3.xlsx-A375-TF; mmc3.xlsx-A549-TF; mmc3.xlsx-VCAP-TF

Paper: PMC11000001
